Paper: PMC10076116
Source: Rummagene, which extracts columns of genes from supplementary tables. Genes are given as human symbols even where the study used another organism, and not in the table's order.

Column: JIR2023-8643548.nxml--Gene_symbol
Caption: upregulated gene (Figure 3), and the 10 top significant expression genes are shown in **Table 1**  The top 10 most significant up- and downregulated mRNAsLAGE3ALKBH5ACYP2POLR1ADPP9DPH2UTP20USP7SMIM24NDUFB3
Genes (9): DOC2A MST1 SRPX HAPLN2 C1QTNF6 ABCC8 KREMEN2 GFPT2 TXNIP

Column: JIR2023-8643548.nxml--Unnamed_4
Genes (10): ALKBH5 UTP20 ACYP2 POLR1A DPH2 SMIM24 DPP9 USP7 LAGE3 NDUFB3
